Paper: PMC10416081
Gene lists read by software from the paper's tables and supplementary files (Rummagene). Names were converted to human gene symbols, whatever the organism studied; row order is not kept.

Column: v1.xml-Table_1-Gene
Genes (13): COL4A5, COQ6, COQ8B, INF2, LAMB2, LMX1B, MYO1E, NPHS1, NPHS2, PLCE1, PTPRO, SMARCAL1, WT1
